Source: Rummagene, which extracts columns of genes from supplementary tables. Genes are given as human symbols even where the study used another organism, and not in the table's order.

Genes (932): AATF, ABHD14B, ABRACL, ACADVL, ACAP2, ACP5, ACTN1, ACTN4, ACTR2, ADAM8, ADD1, ADRM1, AHNAK, AIMP1, AKAP13, AKIRIN2, AKNA, ALDH9A1, ALOX5AP, ANAPC16, ANKH, ANKRD12, ANKRD44, ANTKMT, ANXA2, ANXA5, ANXA6, AP1M1, AP1S2, AP2M1, AP2S1, AP3S1, APEX1, APOBEC3G, APOL6, AQP3, ARF5, ARF6, ARHGAP30, ARHGEF3, ARHGEF6, ARL2BP, ARL4C, ARL5A, ARL6IP1, ARPC1A, ARPC1B, ARPC3, ARPC4, ARPC5, ARPC5L, ARRDC1, ATF7IP, ATG3, ATM, ATP1A1, ATP2A3, ATP2B1, ATP2B4, ATP5F1C, ATP5MF, ATP5PB, ATP6AP1, ATP6V0D1, AURKAIP1, B3GAT3, B4GALT3, BATF, BAX, BBLN, BCL11B, BCL7B, BECN1, BEX3, BIRC6, BNIP3L, BPTF, BRD2, BSG, BTN3A1, BZW1, C12orf57, C12orf75, C1QBP, CALCOCO1, CALCOCO2, CALHM2, CAMK4, CAMLG, CAP1, CAPN1, CAPN2, CAPRIN1, CAPZA1, CAPZA2, CAPZB, CARD16, CARD8, CARHSP1, CASP1, CASP4, CASP8, CAST, CAT, CCDC107, CCDC69, CCDC88C, CCM2, CCND2, CCND3, CCNDBP1, CCR4, CCR6, CCR7, CD2, CD28, CD2BP2, CD48, CD5, CD53, CD58, CD59, CD6, CD69, CD7, CD74, CD82, CD99, CDC123, CDC42, CDC42EP3, CDK2AP2, CEMIP2, CEP57, CFLAR, CHCHD5, CHMP5, CHST11, CIAO2A, CIRBP, CISH, CITED2, CKLF, CLDND1, CLIC1, CLINT1, CLPP, CLTA, CLTB, CMC2, CMPK1, CMTM3, CMTM6, CMTM7, CNBP, CNN2, CNPPD1, COMMD7, COMT, COPB1, COPE, COPS6, COPZ1, CORO1B, COTL1, COX14, COX16, COX17, COX4I1, COX5A, COX7B, CPNE2, CRIP1, CRIP2, CSK, CST7, CTLA4, CTSA, CTSB, CTSC, CTSD, CTSS, CWC15, CXCR4, CYB561D2, CYBA, CYRIB, DBI, DBNL, DCK, DCTN2, DCTN3, DCXR, DDRGK1, DDX18, DDX46, DDX6, DECR1, DEF6, DENND10, DHPS, DIAPH1, DNAJB1, DNAJC15, DNMT1, DOCK10, DOCK8, DOK2, DPY30, DPYD, DR1, DSTN, DUSP1, DYNC1H1, DYNLL1, DYNLRB1, DYNLT1, EEF1A1, EEF1B2, EEF1D, EEF1G, EEF2, EIF2S3, EIF3A, EIF3E, EIF3H, EIF3L, EIF4A2, EIF4B, EIF4E2, EIF6, ELOVL5, EMB, EMC3, EMC6, EMP3, EPN1, EPS15, EPSTI1, ERGIC3, ESYT1, ETFA, ETFB, ETHE1, EVI2B, EZR, FAM110A, FAM32A, FAM50A, FANK1, FAS, FAU, FBL, FBXW5, FCRL3, FDFT1, FDPS, FDX1, FGFR1OP2, FIBP, FKBP1A, FLI1, FLNA, FLOT1, FMNL1, FNBP1, FOXN3, FOXP1, FOXP3, FRG1, FTL, FUS, FUT7, FYN, GALM, GATA3, GBP1, GBP2, GBP5, GCC2, GET3, GIMAP1, GIMAP2, GIMAP4, GIMAP6, GIMAP7, GIT2, GLIPR1, GLIPR2, GLRX, GLRX3, GLUD1, GMFG, GNAI2, GNAI3, GNB2, GNG10, GNG2, GNG5, GNPTG, GPRIN3, GPS1, GPSM3, GPX4, GTF3C6, GUK1, H2AJ, H2AZ2, HACD4, HAPLN3, HDAC7, HERPUD1, HERPUD2, HIKESHI, HLA-DMA, HLA-DPA1, HLA-DPB1, HLA-DQA1, HLA-DQB1, HLA-DRA, HLA-DRB1, HLA-DRB5, HMGB2, HNRNPA0, HNRNPA1, HNRNPDL, HNRNPLL, HP1BP3, HPGD, HPRT1, HSBP1, HSD17B10, HSP90AB1, HSP90B1, HSPA1A, HSPA5, HSPB1, HSPD1, HSPE1, HTATIP2, IAH1, ICAM3, ICOS, ID3, IDS, IER2, IFI16, IFI27L2, IFITM1, IFNAR2, IKZF3, IL10RA, IL2RA, IL6R, IL6ST, IL7R, ILK, IMP3, IMPDH2, INPP4B, INPP5D, INPP5K, IP6K2, IQGAP1, IQGAP2, IRF1, IRF7, ISG15, ISG20, ITGAL, ITGB1, ITGB2, ITM2B, ITPA, ITSN2, JAKMIP1, JPT1, KCNAB2, KGD4, KIF2A, KIF5B, KLF2, LAMTOR1, LAMTOR2, LAMTOR5, LBH, LCP1, LDHA, LDHB, LDLRAP1, LEF1, LETMD1, LGALS1, LGALS3, LGALS9, LIME1, LIMS1, LMAN2, LMNA, LPAR6, LPXN, LRRFIP1, LSM2, LSM3, LSM5, LSP1, LTAP1, LYPLA1, MACROH2A1, MAL, MAN1A2, MAN2B1, MAP1LC3B, MAP4, MAP4K1, MAPK1IP1L, MBNL1, MBP, MCL1, MCRIP1, MCUB, MED15, MED4, MEI1, MGAT4A, MIEN1, MIER1, MIIP, MLX, MMADHC, MOB1A, MOB3A, MORF4L1, MPC2, MPG, MPHOSPH8, MPLKIP, MPRIP, MRPL28, MRPL51, MRPL54, MRPS15, MRPS18B, MRPS5, MT-ATP6, MT-ATP8, MT-CO2, MT-CO3, MT-CYB, MT-ND1, MT-ND2, MT-ND3, MT-ND4, MT-ND4L, MT-ND5, MT-ND6, MT2A, MTHFD2, MTIF3, MVP, MYC, MYD88, MYH9, MYO1F, MYO1G, N4BP2L1, NAA10, NAAA, NACA, NAP1L4, NCF4, NCK1, NCKAP1L, NCOA4, NCOR1, NDFIP1, NDUFA1, NDUFA11, NDUFA13, NDUFA2, NDUFA6, NDUFA9, NDUFB3, NDUFB4, NDUFB6, NDUFS3, NDUFS6, NDUFS7, NFYC, NHERF1, NIBAN1, NICOL1, NINJ2, NLRC3, NLRC5, NLRP1, NOP53, NOSIP, NPM1, NSA2, NUCB1, NUCLEOLIN, NUDT5, OAS1, OCIAD2, OGDH, OGFR, OPTN, OSBPL8, OSTF1, OXNAD1, P2RY8, PABPC1, PABPC4, PAFAH1B1, PAG1, PAK2, PARK7, PARP1, PARP8, PARVG, PBXIP1, PCED1B, PCIF1, PCMT1, PCSK7, PDCD10, PDCD4, PDCD5, PDE3B, PDIA6, PEBP1, PET100, PFDN4, PFDN5, PFKL, PGAM1, PGLS, PHF1, PHF11, PHPT1, PI16, PIK3IP1, PIK3R1, PIK3R5, PLAAT4, PLEC, PLEKHF1, PLEKHJ1, PMAIP1, PNRC1, POLE4, POLR2G, POLR2J3, POLR2K, POMP, POU2F2, PPA1, PPM1G, PPM1M, PPP1CA, PPP1R12A, PPP1R15A, PPP1R18, PPP1R7, PPP4C, PPP4R2, PPP6C, PQBP1, PRDM1, PRDX1, PRDX5, PRDX6, PRF1, PRKCQ, PRNP, PRORP, PSIP1, PSMA3, PSMA4, PSMA5, PSMB10, PSMB2, PSMB3, PSMB6, PSMB7, PSMB8, PSMB9, PSMC4, PSMD11, PSMD13, PSMD2, PSMD8, PSMF1, PSTPIP1, PTBP3, PTGER2, PTGES3, PTPN2, PTPN6, PTPN7, PTRHD1, PYCARD, RAB11A, RAB2A, RAB37, RAB5IF, RABGAP1L, RACK1, RALGDS, RALY, RAP1A, RASGRP1, RBM17, RBM42, RBMX, RBX1, RECQL, REEP5, RER1, REX1BD, REXO2, RGCC, RGS1, RGS19, RHBDD2, RHEB, RHOF, RHOG, RILPL2, RIPOR2, RNASEH2B, RNF10, RNF125, RNF145, RNF149, RNF166, RNF167, RNF181, RNF187, RNF213, RNF214, RNF7, RNPS1, ROCK1, ROMO1, RORA, RPL10, RPL10A, RPL11, RPL12, RPL13, RPL13A, RPL14, RPL15, RPL17, RPL18, RPL18A, RPL19, RPL21, RPL22, RPL23, RPL23A, RPL24, RPL26, RPL27, RPL27A, RPL28, RPL29, RPL3, RPL30, RPL31, RPL32, RPL34, RPL35, RPL35A, RPL36, RPL36A, RPL37, RPL37A, RPL38, RPL39, RPL4, RPL41, RPL5, RPL6, RPL7, RPL7A, RPL8, RPL9, RPLP0, RPLP1, RPLP2, RPS10, RPS11, RPS12, RPS13, RPS14, RPS15, RPS15A, RPS16, RPS17, RPS18, RPS19, RPS2, RPS20, RPS21, RPS23, RPS24, RPS25, RPS27, RPS27A, RPS28, RPS29, RPS3, RPS3A, RPS4X, RPS5, RPS6, RPS6KA1, RPS7, RPS8, RPS9, RPSA, RRP1B, RSL1D1, RSL24D1, S100A10, S100A11, S100A4, S100A6, S1PR4, SAMHD1, SARAF, SASH3, SAT1, SCNM1, SDF4, SDR39U1, SEC11C, SEC13, SEC61B, SEC62, SELENOH, SELENOM, SELENOT, SELL, SELPLG, SERP1, SESN3, SF1, SF3B4, SF3B5, SF3B6, SFT2D1, SH3BGRL, SH3BP1, SH3BP5, SH3GLB1, SH3KBP1, SH3YL1, SHKBP1, SIT1, SKA2, SKAP1, SLA, SLAMF1, SLC25A3, SLC25A5, SLC2A3, SLFN5, SMAP1, SMAP2, SMARCB1, SMARCC2, SMARCE1, SMCHD1, SMG1, SMS, SNRPD2, SNRPN, SNW1, SNX1, SNX2, SNX20, SNX5, SP140, SPN, SPTAN1, SQOR, SRGN, SRI, SRPK1, SRPK2, SRSF10, SRSF5, SRSF9, SSBP4, SSNA1, SSR3, ST13, STAM, STARD3, STAT1, STING1, STK10, STRAP, STX10, STX8, STXBP2, SUB1, SUCLG1, SUMO1, SUPT4H1, SURF1, SURF4, SUSD3, SYNE2, SYNRG, SYPL1, SYTL1, SZRD1, TAF1D, TAF7, TAGAP, TALDO1, TANK, TAP1, TBC1D4, TBCB, TCF7, TCIRG1, TECR, TEX264, TGFB1, TINF2, TKT, TLN1, TM9SF2, TMBIM1, TMBIM4, TMC8, TMCO1, TMED5, TMEM123, TMEM154, TMEM219, TMEM50A, TMEM9B, TMOD3, TMX4, TNFAIP3, TNFAIP8, TNFRSF14, TNFRSF1B, TNFRSF25, TNFRSF4, TNFSF10, TNIK, TNIP1, TOB1, TOMM20, TOMM22, TOMM7, TOX, TPGS1, TPM4, TPP1, TPST2, TPT1, TRAPPC1, TRAT1, TRIB2, TRIM69, TRMT112, TRPV2, TSPAN14, TSPO, TSSC4, TTC39C, TTN, TUBA1B, TUBB, TWF2, TXK, TXN, TXNDC17, TXNIP, TXNL1, UBA52, UBE2J1, UBE2L3, UBE2L6, UBL3, UBL7, UCP2, UFD1, UGP2, UQCRC1, UTRN, UTS2, UXT, VAMP5, VAMP8, VCF1, VCP, VDAC1, VMP1, VOPP1, WASHC3, WDR1, WDR45, WIPF1, WNK1, XBP1, XRN2, YIPF3, YIPF4, YPEL3, YPEL5, YWHAE, YWHAH, YWHAQ, ZBTB38, ZC3H15, ZMAT2, ZNF207, ZNF24, ZNF292, ZNF655, ZNHIT1, ZYX
Column: 10020_2025_1213_MOESM6_ESM.csv--p_val; 10020_2025_1213_MOESM6_ESM.csv--Unnamed_7

Genes (120): ACTA2, ADNP, AEN, AHCYL2, ALDH5A1, ALOX5AP, ANTXR2, ARHGEF10, BAZ2B, BBC3, BBIP1, BCL2A1, BTD, C12orf76, C20orf204, C22orf39, CCDC141, CCL5, CCND3, CCR4, CCR6, CCR8, CDHR3, CELF2, CRY1, CTLA4, CTNNA1, CTSA, DGCR2, DHX38, DMTN, EBAG9, EDEM3, ELK3, ENO2, FAM24B, FBXO32, FXYD1, GGT7, GPSM2, GXYLT1, HERC5, HERPUD1, HLA-DMA, HLA-DPA1, HLA-DPB1, HLA-DRB1, IKZF3, IL7R, ING5, IQGAP2, IRS2, KAT2B, LAIR1, LGALS1, LGALS3, LIMK2, LRWD1, LYSMD4, MACIR, MAF, MAN2A1, MED17, MFSD8, MPRIP, MTR, MXI1, NAA40, NCK2, NCR1, NCSTN, NFATC1, NIBAN1, NUSAP1, OSBPL8, PBX4, PIK3IP1, PITPNM2, PKIA, PPFIA1, PRDM1, PTGER4, RB1CC1, RBKS, RGMB, SERTAD2, SFPQ, SGMS1, SLA, SLC16A10, SLC25A39, SLC9A9, SOX4, SPATA2L, SPINT2, STK10, SYCE1L, TBC1D15, TMEM80, TMEM91, TNFRSF4, TNFRSF9, TNFSF8, TP53, TRIB1, TRIM14, TSEN34, TSHR, TSPYL1, UBL3, UGP2, WDSUB1, ZBTB38, ZC2HC1A, ZFP62, ZNF19, ZNF195, ZNF217, ZNF281, ZNF611
Column: 10020_2025_1213_MOESM7_ESM.csv--p_val; 10020_2025_1213_MOESM7_ESM.csv--Unnamed_7

Genes (630): ABI3, ABRACL, ACO2, ACP1, ACRBP, ACTB, ACTN1, ADAMTS2, ADAR, ADIPOR1, ADISSP, AHR, AHSP, AKAP19, AKIRIN2, ALAS2, ALDH16A1, ANK1, ANO6, ANPEP, AP2A1, APEH, APP, ARF1, ARHGAP17, ARL5A, ARL6IP1, ARL6IP5, ARPC1A, ARSA, ASCC2, ATG3, ATP1B3, ATP5F1B, ATP5F1C, ATP5F1E, ATP5MC3, ATP6V0C, B2M, BAG1, BBLN, BCL2L1, BCL3, BCL7B, BEX3, BID, BLOC1S1, BLVRB, BNIP3L, BPGM, BSG, BTF3, BTK, C11orf21, C12orf57, C18orf32, C1QA, C1QBP, C9orf78, CA1, CA2, CACYBP, CALHM2, CALHM6, CALM1, CALM3, CALML4, CAMK1, CAMTA1, CAPZA2, CARD19, CARS2, CAVIN2, CCDC85B, CCL5, CCND3, CCNDBP1, CCNI, CCR2, CD151, CD163, CD300A, CD300C, CD3E, CD47, CD52, CD79B, CD86, CD99, CDC34, CDH23, CDK2AP2, CDKN1A, CDKN1C, CDKN2D, CES1, CHCHD10, CHMP5, CHPT1, CIRBP, CISD2, CLEC2B, CLU, CMIP, CMTM5, CNIH4, CNPPD1, CORO1B, COXFA4, CREG1, CSF1R, CSF3R, CSK, CST7, CTSA, CTSB, CTSC, CTSL, CUX1, CX3CR1, CXCL16, CYB5R3, CYCS, CYFIP2, CYP1B1, CYP27A1, CYRIA, CYTIP, DAPP1, DCAF12, DCAF6, DDIT4, DDX5, DECR1, DMTN, DNAJB2, DPM2, DRAP1, DUT, EEF1A1, EEF1G, EIF1, EIF1B, EIF2A, EIF2AK1, EIF4A2, ELOB, ELOF1, ELOVL1, EMC3, EMC4, EPB41, EPB42, ESPN, ETFA, ETS2, EVL, F13A1, FAM110A, FAXDC2, FBP1, FBXO7, FCGR3A, FECH, FERMT3, FGFR1OP2, FIS1, FKBP5, FKBP8, FOSB, FOXO3, FTH1, FTL, GABARAP, GABARAPL2, GBP2, GBP4, GCH1, GDI2, GID8, GLRX5, GLUL, GMPR, GNG11, GNG2, GNLY, GP9, GPBAR1, GPI, GPX1, GPX4, GRAP2, GRINA, GSN, GSPT1, GSTO1, GUCD1, GUK1, GYPB, GYPC, H1-4, H2AC6, H2AJ, H2AZ1, H2BC11, H3C10, HACD4, HAGH, HAX1, HBA1, HBA2, HBB, HBD, HBM, HBQ1, HEMGN, HES4, HLA-A, HLA-DMA, HLA-DPA1, HLA-DPB1, HLA-DQA1, HLA-DQB1, HLA-DRA, HLA-DRB1, HLA-DRB5, HMGA1, HMGB2, HMGN1, HMGN2, HMOX1, HNRNPA1, HNRNPDL, HSH2D, HSP90AB1, HSPA8, HSPB1, HSPD1, HSPE1, HVCN1, ICAM2, ID2, IER5, IFI27, IFITM1, IFNGR1, IL13RA1, IL1R2, IL2RG, IL32, ILK, INSIG1, IRF1, IRF7, ISCA1, ISCU, ISG15, ITGA2B, ITGA4, JAML, JAZF1, JPT1, JUN, KCTD12, KIF2A, KLF2, KLF6, KRT10, LAMTOR1, LDHB, LGALS3, LILRA1, LILRB1, LILRB3, LILRB4, LIMD2, LIMS1, LIPA, LRP10, LRRC25, LRRK2, LTB, LY6E, LYL1, LYSMD2, MAD1L1, MAF1, MAFB, MAP2K3, MAP3K7CL, MAPKAPK3, MARCKSL1, MAX, MCL1, MDH1, MGST1, MIDN, MIMS2, MKRN1, MMD, MPC1, MPIG6B, MPP1, MRC2, MRPL18, MRPL54, MRPS35, MS4A4A, MS4A7, MT-ATP8, MT-ND4L, MT-ND5, MT1E, MT1X, MT2A, MTHFD2, MTSS1, MYL12A, MYL4, MYL6, MYL9, MYOF, NAAA, NADK, NAGK, NAMPT, NAP1L1, NAPA, NCF1, NCOA4, NDFIP1, NDUFA12, NDUFA6, NDUFAF3, NDUFB5, NDUFV2, NFE2, NFIX, NHERF1, NINJ2, NKG7, NME2, NPM1, NPRL3, NR4A1, NRG1, NRGN, NT5C3A, NUCLEOLIN, NUDT16, NUDT4, OAS1, OAZ1, ODC1, OPTN, ORMDL1, ORMDL3, OSBP2, OST4, OSTC, OSTF1, PABPC4, PAG1, PARP1, PARVB, PCGF5, PDCD4, PDK4, PDLIM1, PDLIM5, PDZK1IP1, PEBP1, PEPD, PER1, PF4, PF4V1, PFDN1, PFKL, PGRMC1, PHB1, PHC2, PHF19, PHF5A, PHOSPHO1, PIK3AP1, PILRA, PIM1, PIM3, PITHD1, PLAAT4, PLAC8, PLD3, PLD4, PLXDC2, PNPLA2, POLD4, PPBP, PPCDC, PPDPF, PPIA, PPIF, PPM1A, PRDX2, PRDX6, PRKAR2B, PSMA5, PSMB8, PSMB9, PSMC4, PSMD8, PSME1, PSME2, PSMF1, PTEN, PTGES3, PTGS1, PTPN1, PTPN18, PTPRCAP, PYURF, R3HDM4, RAB11A, RAB11FIP1, RAB32, RAB8A, RABGAP1L, RAD23A, RALB, RAP1B, RASAL3, RASGRP2, RBBP6, RBCK1, RBM38, RBX1, RCSD1, RETN, RGCC, RGS10, RGS18, RGS19, RGS2, RHOB, RHOC, RIOK3, RNASE2, RNASET2, RNF10, RNF11, RNF111, RNF187, RNF213, RPIA, RPL10, RPL10A, RPL13, RPL14, RPL15, RPL17, RPL18A, RPL23A, RPL3, RPL5, RPL7A, RPLP0, RPS12, RPS18, RPS19, RPS2, RPS23, RPS27, RPS29, RPS3, RPS3A, RPS4X, RPS4Y1, RPS5, RPS6, RPSA, RSBN1L, RSU1, RUNDC3A, S1PR4, SAP30, SARAF, SCIMP, SDHB, SDHD, SEC11C, SELENBP1, SELENOK, SELPLG, SERF2, SESN3, SGK1, SH2D3C, SH3BP1, SHTN1, SIDT2, SIGLEC10, SKP1, SLC25A37, SLC25A39, SLC25A5, SLC25A6, SLC2A3, SLC2A6, SLC31A2, SLC44A2, SLC4A1, SMDT1, SMIM3, SMIM5, SNAP23, SNAP29, SNCA, SNN, SNX18, SNX3, SNX5, SOD1, SOD2, SORL1, SOX4, SPARC, SPCS2, SPN, SPNS1, SRI, SSB, ST13, ST6GALNAC4, STAB1, STAT2, STOM, STRADB, STX11, SULT1A1, SYNGR2, SYTL1, TADA3, TAGLN2, TALDO1, TANGO2, TBC1D10C, TBC1D8, TBCB, TBCEL, TCF7L2, TENT5C, TESC, THBS1, TLE5, TLN1, TMBIM1, TMC6, TMEM134, TMEM14C, TMEM176A, TMEM176B, TMEM40, TMEM50A, TMEM63B, TMEM86B, TMOD1, TMT1A, TNFAIP2, TNFAIP3, TNFSF10, TNFSF13, TNFSF13B, TNIP1, TNS1, TPM1, TPM4, TPST2, TPT1, TRAK2, TRAM1, TREML1, TRIM58, TSC22D1, TSPAN32, TSPAN5, TUBA1A, TUBA1B, TUBA1C, TUBA4A, TUBB, TUBB1, TUBB2A, TXNL1, TYMP, UBA52, UBB, UBE2D3, UBE2L6, UBE2N, UCP2, UHMK1, UNC119, UQCC2, USP12, UTRN, VAMP5, VCF1, VCL, VDAC1, VDAC2, VMA22, VPS29, VSIG4, WARS1, WBP2, WDR1, WDR11, WDR45, WNK1, WSB1, XAF1, YBX1, YBX3, YIF1B, YOD1, YWHAH, ZDHHC1, ZFAND6, ZNF703, ZNF706, ZNG1B
Column: 10020_2025_1213_MOESM8_ESM.csv--p_val

Genes (628): ABI3, ABRACL, ACO2, ACP1, ACRBP, ACTB, ACTN1, ADAMTS2, ADAR, ADIPOR1, ADISSP, AHR, AHSP, AKAP19, AKIRIN2, ALAS2, ALDH16A1, ANK1, ANO6, ANPEP, AP2A1, APEH, APP, ARF1, ARHGAP17, ARL5A, ARL6IP1, ARL6IP5, ARPC1A, ARSA, ASCC2, ATG3, ATP1B3, ATP5F1B, ATP5F1C, ATP5F1E, ATP5MC3, ATP6V0C, B2M, BAG1, BBLN, BCL2L1, BCL3, BCL7B, BEX3, BID, BLOC1S1, BLVRB, BNIP3L, BPGM, BSG, BTF3, BTK, C11orf21, C12orf57, C18orf32, C1QA, C1QBP, C9orf78, CA1, CA2, CACYBP, CALHM2, CALHM6, CALM1, CALM3, CALML4, CAMK1, CAMTA1, CAPZA2, CARD19, CARS2, CAVIN2, CCDC85B, CCL5, CCND3, CCNDBP1, CCNI, CCR2, CD151, CD163, CD300A, CD300C, CD3E, CD47, CD52, CD79B, CD86, CD99, CDC34, CDH23, CDK2AP2, CDKN1A, CDKN1C, CDKN2D, CES1, CHCHD10, CHMP5, CHPT1, CIRBP, CISD2, CLEC2B, CLU, CMIP, CMTM5, CNIH4, CNPPD1, CORO1B, COXFA4, CREG1, CSF1R, CSF3R, CSK, CST7, CTSA, CTSB, CTSC, CTSL, CUX1, CX3CR1, CXCL16, CYB5R3, CYCS, CYFIP2, CYP1B1, CYP27A1, CYRIA, CYTIP, DAPP1, DCAF12, DCAF6, DDIT4, DDX5, DECR1, DMTN, DNAJB2, DPM2, DRAP1, DUT, EEF1A1, EEF1G, EIF1, EIF1B, EIF2A, EIF2AK1, EIF4A2, ELOB, ELOF1, ELOVL1, EMC3, EMC4, EPB41, EPB42, ESPN, ETFA, ETS2, EVL, F13A1, FAM110A, FAXDC2, FBP1, FBXO7, FCGR3A, FECH, FERMT3, FGFR1OP2, FIS1, FKBP5, FKBP8, FOSB, FOXO3, FTH1, FTL, GABARAP, GABARAPL2, GBP2, GBP4, GCH1, GDI2, GID8, GLRX5, GLUL, GMPR, GNG11, GNG2, GNLY, GP9, GPBAR1, GPI, GPX1, GPX4, GRAP2, GRINA, GSN, GSPT1, GSTO1, GUCD1, GUK1, GYPB, GYPC, H1-4, H2AC6, H2AJ, H2AZ1, H2BC11, H3C10, HACD4, HAGH, HAX1, HBA1, HBA2, HBB, HBD, HBM, HBQ1, HEMGN, HES4, HLA-A, HLA-DMA, HLA-DPA1, HLA-DPB1, HLA-DQA1, HLA-DQB1, HLA-DRA, HLA-DRB1, HLA-DRB5, HMGA1, HMGB2, HMGN1, HMGN2, HMOX1, HNRNPA1, HNRNPDL, HSH2D, HSP90AB1, HSPA8, HSPB1, HSPD1, HSPE1, HVCN1, ICAM2, ID2, IER5, IFI27, IFITM1, IFNGR1, IL13RA1, IL1R2, IL2RG, IL32, ILK, INSIG1, IRF1, IRF7, ISCA1, ISCU, ISG15, ITGA2B, ITGA4, JAML, JAZF1, JPT1, JUN, KCTD12, KIF2A, KLF2, KLF6, KRT10, LAMTOR1, LDHB, LGALS3, LILRA1, LILRB1, LILRB3, LILRB4, LIMD2, LIMS1, LIPA, LRP10, LRRC25, LRRK2, LTB, LY6E, LYL1, LYSMD2, MAD1L1, MAF1, MAFB, MAP2K3, MAP3K7CL, MAPKAPK3, MARCKSL1, MAX, MCL1, MDH1, MGST1, MIDN, MIMS2, MKRN1, MMD, MPC1, MPIG6B, MPP1, MRC2, MRPL18, MRPL54, MRPS35, MS4A4A, MS4A7, MT-ATP8, MT-ND4L, MT-ND5, MT1E, MT1X, MT2A, MTHFD2, MTSS1, MYL12A, MYL4, MYL6, MYL9, MYOF, NAAA, NADK, NAGK, NAMPT, NAP1L1, NAPA, NCF1, NCOA4, NDFIP1, NDUFA12, NDUFA6, NDUFAF3, NDUFB5, NDUFV2, NFE2, NFIX, NHERF1, NINJ2, NKG7, NME2, NPM1, NPRL3, NR4A1, NRG1, NRGN, NT5C3A, NUCLEOLIN, NUDT16, NUDT4, OAS1, OAZ1, ODC1, OPTN, ORMDL1, ORMDL3, OSBP2, OST4, OSTC, OSTF1, PABPC4, PAG1, PARP1, PARVB, PCGF5, PDCD4, PDK4, PDLIM1, PDLIM5, PDZK1IP1, PEBP1, PEPD, PER1, PF4, PF4V1, PFDN1, PFKL, PGRMC1, PHB1, PHC2, PHF19, PHF5A, PHOSPHO1, PIK3AP1, PILRA, PIM1, PIM3, PITHD1, PLAAT4, PLAC8, PLD3, PLD4, PLXDC2, PNPLA2, POLD4, PPBP, PPCDC, PPDPF, PPIA, PPIF, PPM1A, PRDX2, PRDX6, PRKAR2B, PSMA5, PSMB8, PSMB9, PSMC4, PSMD8, PSME1, PSME2, PSMF1, PTEN, PTGES3, PTGS1, PTPN1, PTPN18, PTPRCAP, PYURF, R3HDM4, RAB11A, RAB11FIP1, RAB32, RAB8A, RABGAP1L, RAD23A, RALB, RAP1B, RASAL3, RASGRP2, RBBP6, RBCK1, RBM38, RBX1, RCSD1, RETN, RGCC, RGS10, RGS18, RGS19, RGS2, RHOB, RHOC, RIOK3, RNASE2, RNASET2, RNF10, RNF11, RNF187, RNF213, RPIA, RPL10, RPL10A, RPL13, RPL14, RPL15, RPL17, RPL18A, RPL23A, RPL3, RPL5, RPL7A, RPLP0, RPS12, RPS18, RPS19, RPS2, RPS23, RPS27, RPS29, RPS3, RPS3A, RPS4X, RPS4Y1, RPS5, RPS6, RPSA, RSBN1L, RSU1, RUNDC3A, S1PR4, SAP30, SARAF, SCIMP, SDHB, SDHD, SEC11C, SELENBP1, SELENOK, SELPLG, SERF2, SESN3, SGK1, SH2D3C, SH3BP1, SHTN1, SIDT2, SIGLEC10, SKP1, SLC25A37, SLC25A39, SLC25A5, SLC25A6, SLC2A3, SLC2A6, SLC31A2, SLC44A2, SLC4A1, SMDT1, SMIM3, SMIM5, SNAP23, SNAP29, SNCA, SNN, SNX18, SNX3, SNX5, SOD1, SOD2, SORL1, SOX4, SPARC, SPCS2, SPN, SPNS1, SRI, SSB, ST13, ST6GALNAC4, STAB1, STAT2, STOM, STRADB, STX11, SULT1A1, SYNGR2, SYTL1, TADA3, TAGLN2, TALDO1, TANGO2, TBC1D10C, TBC1D8, TBCB, TBCEL, TCF7L2, TENT5C, TESC, THBS1, TLE5, TLN1, TMBIM1, TMC6, TMEM134, TMEM14C, TMEM176A, TMEM176B, TMEM40, TMEM50A, TMEM63B, TMEM86B, TMOD1, TMT1A, TNFAIP2, TNFAIP3, TNFSF10, TNFSF13, TNFSF13B, TNIP1, TNS1, TPM1, TPM4, TPST2, TPT1, TRAK2, TRAM1, TREML1, TRIM58, TSC22D1, TSPAN32, TSPAN5, TUBA1A, TUBA1B, TUBA1C, TUBA4A, TUBB, TUBB1, TUBB2A, TXNL1, TYMP, UBA52, UBB, UBE2D3, UBE2L6, UBE2N, UCP2, UHMK1, UNC119, UQCC2, USP12, UTRN, VAMP5, VCF1, VCL, VDAC1, VDAC2, VMA22, VPS29, VSIG4, WARS1, WBP2, WDR1, WDR45, WNK1, WSB1, XAF1, YBX1, YBX3, YIF1B, YOD1, YWHAH, ZDHHC1, ZFAND6, ZNF703, ZNF706, ZNG1B
Column: 10020_2025_1213_MOESM8_ESM.csv--Unnamed_7

Genes (549): A1BG, ABAT, ABHD3, ABHD5, ADAM8, ADAP1, ADAR, ADGRE2, ADGRE3, ADIPOR1, ADM, AFF4, AHR, AIM2, AKAP7, ALDH1A1, ALOX5, ANKRD13A, ANKRD13D, ANXA3, AP1S2, AP3S2, APAF1, APMAP, APOL1, APOL3, APP, ARHGAP24, ARHGAP25, ARL17A, ARL4A, ARL4C, ARL5B, ARNT, ARRDC4, ASGR2, ASXL1, ATAD2B, ATG16L2, B3GALNT2, B3GNT8, BCAS3, BCL10, BEST1, BRAT1, BRD3, BRD8, BRD9, BST1, BTN2A1, C11orf21, C12orf57, C1QC, C5AR1, CALCOCO1, CALR, CAMK2G, CASP10, CBFA2T3, CCAR1, CCDC14, CCDC18, CCL3L3, CCR1, CD14, CD300E, CD300LF, CD36, CD46, CD68, CD74, CD83, CDH23, CDKN1A, CDKN2B, CDKN2D, CDYL, CEACAM3, CEBPE, CEP250, CEP295, CEPT1, CETN2, CHD7, CHFR, CHM, CHUK, CIMAP1B, CITED2, CITED4, CKLF, CLEC10A, CLEC7A, CMPK2, CMTM2, CNEP1R1, CNOT11, CNTRL, COG7, CORO2A, COX17, CPQ, CPVL, CREB5, CRIP1, CRK, CSF1R, CSF2RB, CSGALNACT2, CTBP2, CTC1, CTSC, CUL2, CUX1, CXCL1, CXCL8, CYFIP2, CYTIP, DCAF12, DDIAS, DEF6, DEFB1, DHRS4L2, DHRS7, DHRS9, DHX9, DNMT3A, DOCK5, DOCK8, DOK3, DPYD, DTX3L, DUSP6, EGLN2, EHBP1L1, EIF2AK2, ELMOD2, EML4, ERCC6L2, ERGIC1, ERI1, ERICH1, ERLEC1, EVI2A, EXOC3L1, FAM193B, FBN2, FBXO46, FBXW2, FCGR2B, FEM1C, FFAR2, FGD2, FGD4, FLYWCH1, FNDC3A, FOSB, FOXO3, FPR1, FPR2, FYN, G2E3, GADD45B, GALNS, GAS7, GATAD2A, GBP3, GBP5, GCN1, GID4, GIMAP4, GIMAP7, GK, GKAP1, GLUL, GMEB1, GNG2, GPAT3, GPATCH3, GPR155, GPR27, GRK6, H1-0, H1-4, H6PD, HBD, HCFC1R1, HDAC10, HELZ2, HIF1AN, HIPK2, HK2, HLA-DMA, HLA-DPB1, HLA-DRA, HLA-DRB1, HMGCL, HPSE, HRH2, HSPA1A, HSPA5, HSPA8, IER3, IER5L, IFI27, IFI44, IFI6, IFIT1, IFIT2, IFITM2, IL1RAP, IL1RN, IL2RG, IL3RA, INPP4A, INPP5K, INSIG2, IPO8, IQGAP2, IQSEC1, IRAG1, IRF1, IRF2BPL, IRF7, IRF9, IRS2, ISG20, JAK2, JDP2, JUN, KANSL1, KBTBD3, KCNE3, KCNMA1, KDM3B, KDM5A, KIF13A, KIF1C, KIF21B, KLF10, KLF2, KLF4, KLF6, KLHL2, KLHL9, KRIT1, LCP2, LFNG, LGALS3, LILRA5, LILRA6, LILRB1, LILRB2, LILRB3, LITAF, LMBR1, LMF2, LMNB1, LMO2, LMTK1, LPAR1, LPAR2, LPCAT1, LPCAT2, LPP, LRRC14, LTB, LY6E, LYN, LYST, MAP3K8, MAPK3, MARCKS, MCOLN1, MDM2, METTL25B, MGAT4A, MICAL3, MICU2, MIMS2, MLYCD, MMP25, MMP9, MOSPD2, MPHOSPH8, MPP7, MPZL3, MRE11, MRFAP1L1, MRGBP, MROH1, MROH6, MRPL23, MS4A7, MTF1, MTMR4, MX2, MXD3, MXI1, MYO15B, NABP1, NADK, NAIP, NARF, NBEAL2, NCF1, NCKAP5L, NDEL1, NEDD9, NEK9, NFAT5, NINJ1, NKTR, NLRC4, NLRC5, NLRP1, NLRP12, NRG1, NUAK2, NUMB, NUP210, NUP214, NUP58, OAS1, OASL, OGFRL1, ORAI2, OSCAR, OSER1, P2RX1, PADI4, PAG1, PALLD, PAPSS1, PARP10, PARP9, PDK4, PDPK1, PECAM1, PELI1, PER1, PFKFB3, PHACTR1, PHF19, PHF20L1, PHKA2, PHOSPHO1, PIAS3, PIAS4, PICK1, PIGM, PIK3CD, PIK3CG, PIM3, PKP4, PLAAT4, PLAUR, PLCB1, PLCG2, PLD4, PLEKHO1, PLSCR1, POC1A, POLB, PPIF, PPM1N, PPP1R12C, PPP2R5E, PRKAG2, PRKD2, PROK2, PSD4, PTGER2, PTGER4, PTGS2, PWWP2A, RAB11FIP4, RAB20, RAB29, RAB37, RAB3IP, RABGAP1, RABGAP1L, RANGAP1, RAP1GAP2, RASAL3, RASSF5, RBKS, RBM10, RC3H2, RCSD1, REC8, RELL2, RESF1, RGL4, RGS2, RGS21, RHOB, RHOQ, RHOT1, RIPOR2, RNASE6, RNASEL, RNF111, RNF144B, RNF146, RNF213, RSAD2, RUNX3, S100A10, S1PR4, SAMSN1, SAP30, SAXO6, SBNO2, SCFD1, SCGB3A1, SDCCAG8, SEC16A, SEC23A, SELENBP1, SEMA6B, SERPINA1, SESN1, SGK1, SGMS2, SHTN1, SIGLEC1, SIGLEC11, SIN3B, SKIC2, SLC15A2, SLC1A3, SLC20A1, SLC24A4, SLC25A24, SLC25A28, SLC25A29, SLC25A37, SLC25A39, SLC25A45, SLC2A6, SLC33A1, SLC35B3, SLC36A4, SLC44A2, SLC45A4, SLC46A2, SLC4A1, SLC60A2, SLC71A2, SLCO4C1, SLF1, SMARCA2, SNRK, SNX21, SORL1, SPAG1, SPATA13, SPOP, SPPL2B, SPRY1, SPTBN1, SRD5A1, SREK1, SRPK1, ST8SIA4, STAB1, STAT2, STAT6, STK10, STK11, STK11IP, STOM, STRADB, SULF2, SULT1A1, SYNE1, SYT11, TAGAP, TAGLN, TBC1D10B, TBC1D10C, TBC1D7, TBC1D8, TEP1, TFEC, TLR1, TLR8, TMEM154, TMEM168, TMEM39A, TMIGD3, TNFAIP2, TNFRSF8, TNFSF10, TNFSF13B, TNFSF14, TNRC6C, TP53I11, TPST1, TRANK1, TRAPPC4, TRIB1, TRIM14, TRIM25, TRIM56, TSTD1, TTC38, TUBA1A, TUBA1B, TYMP, UBE2D1, UBTF, UNC119, UNC93B1, UPB1, UPP1, USP3, USP32, USP33, USP4, UTY, VMO1, VNN1, VNN2, VPS13D, VPS45, VSTM1, WDR91, XBP1, XPO6, XRN1, YIPF1, YME1L1, YPEL3, ZBP1, ZFAND5, ZNF148, ZNF224, ZNF316, ZNF322, ZNF350, ZNF41, ZNF655, ZNF703, ZNF76, ZNFX1, ZNG1E
Column: 10020_2025_1213_MOESM9_ESM.csv--p_val

Genes (546): A1BG, ABAT, ABHD3, ABHD5, ADAM8, ADAP1, ADAR, ADGRE2, ADGRE3, ADIPOR1, ADM, AFF4, AHR, AIM2, AKAP7, ALDH1A1, ALOX5, ANKRD13A, ANKRD13D, ANXA3, AP1S2, AP3S2, APAF1, APMAP, APOL1, APOL3, APP, ARHGAP24, ARHGAP25, ARL17A, ARL4A, ARL4C, ARL5B, ARNT, ARRDC4, ASGR2, ASXL1, ATAD2B, ATG16L2, B3GALNT2, B3GNT8, BCAS3, BCL10, BEST1, BRAT1, BRD3, BRD8, BRD9, BST1, BTN2A1, C11orf21, C12orf57, C1QC, C5AR1, CALCOCO1, CALR, CAMK2G, CASP10, CBFA2T3, CCAR1, CCDC14, CCDC18, CCL3L3, CCR1, CD14, CD300E, CD300LF, CD36, CD46, CD68, CD74, CD83, CDH23, CDKN1A, CDKN2B, CDKN2D, CDYL, CEACAM3, CEBPE, CEP250, CEP295, CEPT1, CETN2, CHD7, CHFR, CHM, CHUK, CIMAP1B, CITED2, CITED4, CKLF, CLEC10A, CLEC7A, CMPK2, CMTM2, CNEP1R1, CNOT11, CNTRL, COG7, CORO2A, COX17, CPQ, CPVL, CREB5, CRIP1, CRK, CSF1R, CSF2RB, CSGALNACT2, CTBP2, CTC1, CTSC, CUL2, CUX1, CXCL1, CXCL8, CYFIP2, CYTIP, DCAF12, DDIAS, DEF6, DHRS4L2, DHRS7, DHRS9, DHX9, DNMT3A, DOCK5, DOCK8, DOK3, DPYD, DTX3L, DUSP6, EGLN2, EHBP1L1, EIF2AK2, ELMOD2, EML4, ERCC6L2, ERGIC1, ERI1, ERICH1, ERLEC1, EVI2A, EXOC3L1, FAM193B, FBN2, FBXO46, FBXW2, FCGR2B, FEM1C, FFAR2, FGD2, FGD4, FLYWCH1, FNDC3A, FOSB, FOXO3, FPR1, FPR2, FYN, G2E3, GADD45B, GALNS, GAS7, GATAD2A, GBP3, GBP5, GCN1, GID4, GIMAP4, GIMAP7, GK, GKAP1, GLUL, GMEB1, GNG2, GPAT3, GPATCH3, GPR155, GPR27, GRK6, H1-0, H1-4, H6PD, HBD, HCFC1R1, HDAC10, HELZ2, HIF1AN, HIPK2, HK2, HLA-DMA, HLA-DPB1, HLA-DRA, HLA-DRB1, HMGCL, HPSE, HRH2, HSPA1A, HSPA5, HSPA8, IER3, IER5L, IFI27, IFI44, IFI6, IFIT1, IFIT2, IFITM2, IL1RAP, IL1RN, IL2RG, IL3RA, INPP4A, INPP5K, INSIG2, IPO8, IQGAP2, IQSEC1, IRAG1, IRF1, IRF2BPL, IRF7, IRF9, IRS2, ISG20, JAK2, JDP2, JUN, KANSL1, KBTBD3, KCNE3, KCNMA1, KDM3B, KDM5A, KIF13A, KIF1C, KIF21B, KLF10, KLF2, KLF4, KLF6, KLHL2, KLHL9, KRIT1, LCP2, LFNG, LGALS3, LILRA5, LILRA6, LILRB1, LILRB2, LILRB3, LITAF, LMBR1, LMF2, LMNB1, LMO2, LMTK1, LPAR1, LPAR2, LPCAT1, LPCAT2, LPP, LRRC14, LTB, LY6E, LYN, LYST, MAP3K8, MAPK3, MARCKS, MCOLN1, MDM2, METTL25B, MGAT4A, MICAL3, MICU2, MIMS2, MLYCD, MMP25, MMP9, MOSPD2, MPHOSPH8, MPP7, MPZL3, MRE11, MRFAP1L1, MRGBP, MROH1, MROH6, MRPL23, MS4A7, MTF1, MTMR4, MX2, MXD3, MXI1, MYO15B, NABP1, NADK, NAIP, NARF, NBEAL2, NCF1, NCKAP5L, NDEL1, NEDD9, NEK9, NFAT5, NINJ1, NKTR, NLRC4, NLRC5, NLRP1, NLRP12, NRG1, NUAK2, NUMB, NUP210, NUP214, NUP58, OAS1, OASL, OGFRL1, ORAI2, OSCAR, OSER1, P2RX1, PADI4, PAG1, PALLD, PAPSS1, PARP10, PARP9, PDK4, PDPK1, PECAM1, PELI1, PER1, PFKFB3, PHACTR1, PHF19, PHF20L1, PHKA2, PHOSPHO1, PIAS3, PIAS4, PICK1, PIGM, PIK3CD, PIK3CG, PIM3, PKP4, PLAAT4, PLAUR, PLCB1, PLCG2, PLD4, PLEKHO1, PLSCR1, POC1A, POLB, PPIF, PPM1N, PPP1R12C, PPP2R5E, PRKAG2, PRKD2, PROK2, PSD4, PTGER2, PTGER4, PTGS2, PWWP2A, RAB11FIP4, RAB20, RAB29, RAB37, RAB3IP, RABGAP1, RABGAP1L, RANGAP1, RAP1GAP2, RASAL3, RASSF5, RBKS, RBM10, RC3H2, RCSD1, REC8, RELL2, RESF1, RGL4, RGS2, RHOB, RHOQ, RHOT1, RIPOR2, RNASE6, RNASEL, RNF111, RNF144B, RNF146, RNF213, RSAD2, RUNX3, S100A10, S1PR4, SAMSN1, SAP30, SAXO6, SBNO2, SCFD1, SCGB3A1, SDCCAG8, SEC16A, SEC23A, SELENBP1, SEMA6B, SERPINA1, SESN1, SGK1, SGMS2, SHTN1, SIGLEC1, SIN3B, SKIC2, SLC15A2, SLC1A3, SLC20A1, SLC24A4, SLC25A24, SLC25A28, SLC25A29, SLC25A37, SLC25A39, SLC25A45, SLC2A6, SLC33A1, SLC35B3, SLC36A4, SLC44A2, SLC45A4, SLC46A2, SLC4A1, SLC60A2, SLC71A2, SLCO4C1, SLF1, SMARCA2, SNRK, SNX21, SORL1, SPAG1, SPATA13, SPOP, SPPL2B, SPRY1, SPTBN1, SRD5A1, SREK1, SRPK1, ST8SIA4, STAB1, STAT2, STAT6, STK10, STK11, STK11IP, STOM, STRADB, SULF2, SULT1A1, SYNE1, SYT11, TAGAP, TAGLN, TBC1D10B, TBC1D10C, TBC1D7, TBC1D8, TEP1, TFEC, TLR1, TLR8, TMEM154, TMEM168, TMEM39A, TMIGD3, TNFAIP2, TNFRSF8, TNFSF10, TNFSF13B, TNFSF14, TNRC6C, TP53I11, TPST1, TRANK1, TRAPPC4, TRIB1, TRIM14, TRIM25, TRIM56, TSTD1, TTC38, TUBA1A, TUBA1B, TYMP, UBE2D1, UBTF, UNC119, UNC93B1, UPB1, UPP1, USP3, USP32, USP33, USP4, UTY, VMO1, VNN1, VNN2, VPS13D, VPS45, VSTM1, WDR91, XBP1, XPO6, XRN1, YIPF1, YME1L1, YPEL3, ZBP1, ZFAND5, ZNF148, ZNF224, ZNF316, ZNF322, ZNF350, ZNF41, ZNF655, ZNF703, ZNF76, ZNFX1, ZNG1E
Column: 10020_2025_1213_MOESM9_ESM.csv--Unnamed_7

Paper: PMC12060369 (part 3 of 3)
